Paper: PMC12605357
Gene lists read by software from the paper's tables and supplementary files (Rummagene). Names were converted to human gene symbols, whatever the organism studied; row order is not kept.

Column: fonc-15-1688057.nxml-Table_1-Target
Genes (8): CD19, CD22, CD33, EGFR, ERBB2, MET, TNFRSF17, TNFRSF8
